Paper: PMC4342984
Source: Rummagene, which extracts columns of genes from supplementary tables. Genes are given as human symbols even where the study used another organism, and not in the table's order.

Column: v1.xml-Table_2-A
Genes (15): FOXO1, SPP1, CLOCK, TNFRSF11B, GAPDH, PHEX, TNFSF11, ATF4, DMP1, SOST, TNFRSF11A, MEPE, MYC, CREB1, FOS
